Paper: PMC6835428
Source: Rummagene, which extracts columns of genes from supplementary tables. Genes are given as human symbols even where the study used another organism, and not in the table's order.

Column: pharmaceutics-11-00547.nxml--Abbreviation
Caption: expression is responsible for increased cell growth, cell survival, migration, angiogenesis, and drug resistance (**Table 2**)  Molecular targets implicated in OC cell growth/migrationEGFRMACC1MTA1WT1Rac1Plk1Notch1 CLDN3 NOB1p COX-2E2F1PIN1
Genes (5): KIT EGFR PROM1 CD44 CD24
